Paper: PMC8503804
Source: Rummagene, which extracts columns of genes from supplementary tables. Genes are given as human symbols even where the study used another organism, and not in the table's order.

Column: ol-22-06-13078.nxml--Host_gene_name
Caption: recent studies on MAPK/ERK signaling pathway-related circRNA molecules in specific cancers are summarized in **Table I**  Cancer-associated circRNA molecules involved in the MAPK/ERK signaling pathwayZKSCAN1FGFR3Not availableASAP1SHPRHLPAR3CDR1asPRELID2AGFG1USP36GLSCEP128MYLKEIF3IFNDC3B
Genes (13): AGFG1 ASAP1 CEP128 EIF3I FGFR3 FNDC3B GLS LPAR3 MYLK PRELID2 SHPRH USP36 ZKSCAN1
